Source: Rummagene, which extracts columns of genes from supplementary tables. Genes are given as human symbols even where the study used another organism, and not in the table's order.

Genes (16): IL5 HGF IL10 FGF2 IL4 IL2 CCL2 EGF CXCL10 VEGFA IL15 IL13 CCL5 IL6 CXCL9 IL7
Column: v1.xml-Table_2-Unnamed_0; v1.xml-Table_3-Unnamed_0

Paper: PMC3483382
